Source: Rummagene, which extracts columns of genes from supplementary tables. Genes are given as human symbols even where the study used another organism, and not in the table's order.

Genes (20): AJUBA, BCAP31, C1GALT1, CALML5, DCD, GPC3, H2AZ2, H2BC18, HELLS, PHB2, PLIN2, RBKS, REEP6, RPS28, RRBP1, RRP1, SGSH, SOD2, STRN4, TMED10
Column: ijms-23-09025.nxml--Gene_Names
Caption: Several proteins were mostly dysregulated in NAFLD HepG2 cells (**Table 1**)  Quantified proteins in NAFLD versus control samples obtained via three approachesADFPSGSHDCDPHB2RPS28RBKSC1GALT1CALML5HIST2H2BFTMED10H2AFVSOD2HELLSGPC3RRBP1REEP6BCAP31STRN4AJUBARRP1

Paper: PMC9408868
